Paper: PMC9618568 (part 27 of 47)
Source: Rummagene, which extracts columns of genes from supplementary tables. Genes are given as human symbols even where the study used another organism, and not in the table's order.

Column: 41467_2022_34255_MOESM11_ESM.xlsx-DCT-Unnamed_0
Caption: Supplementary Data 8
Genes (1290): CMBL, TRIM14, PIK3C2G, PODXL, ASAP2, GLIPR2, ZFP36, ACSS1, ELN, IDH2, SIPA1L3, TRPV5, UNC13B, UNC13A, PDE4D, RPIA, HOOK2, NPNT, ARID5B, NNT, GAREM1, ENTPD4, PAQR5, MRGPRF, STON2, PTPN14, PREX1, MAD1L1, PITPNM2, KCNJ1, EPB41L2, SAMD4A, JCAD, MAPK4, KCNH7, TSPAN15, DUSP15, CAMK2B, GNA12, ATP6V0D1, STXBP4, PCSK6, ATP1B1, PKDCC, ANO1, FNBP1, ADGRG6, PLA2G6, ABTB3, DNAAF9, EHD2, MB21D2, CEP104, ECE1, GIGYF2, BHLHE40, PEAR1, SCD5, TCAIM, KCNC3, FMN1, ABLIM2, FZD6, SYT2, ADGRV1, MYCBPAP, SLC52A3, MRPL1, NLRC5, ABCB7, SLC4A4, SLC4A7, MAP4K3, MRPL19, ARHGAP31, CA10, PTPN3, COL27A1, SLCO3A1, GSAP, DUSP9, TRIM71, ATXN7, KCNB1, IMPA2, MSI2, NR3C2, FBLN5, PPP1R16B, IFFO1, WDR1, IL4R, SYNPO, LPAR6, CCSER1, GCNT3, MYO1B, BBC3, FREM2, PITPNC1, MTURN, SLC23A2, SGCD, TTC28, ZBTB16, FHL1, FLT1, ITGA5, DOCK8, TAPBP, AP2A2, POGLUT3, CYS1, MYO3B, TRPM6, ADAMTSL4, MAB21L3, FYN, RBMS3, RALGDS, ARL15, GSDMD, CCDC178, BNIP3L, AXL, XYLT1, DAAM2, SPSB1, PLPPR1, PNPLA1, MAMLD1, ATP8A1, TSPAN4, PRR15, EGF, SUN2, TFAP2B, CFAP161, MYL3, PRDM16, AGBL4, IFT122, SLC22A2, CCND2, ADAM12, MAGI1, TTC33, FAM174B, COL4A4, TGFB1, ERMP1, CABIN1, GALNT2, SH2B3, BMP1, SLC25A37, CDH22, KIF13A, KCNE4, FERMT2, BAIAP2, TEAD1, TNFRSF1A, ST6GALNAC6, ZDHHC14, SYT7, TLR5, OSBPL3, CTSB, CCDC88C, DNM3, NFAM1, CA12, KIAA1755, RRAGD, SLC35F6, FRAS1, GALNT14, TNK2, TNIK, RFWD3, MRTFB, SLC12A8, BLNK, KLHL3, SIRPA, STK32B, TBC1D9, CHURC1-FNTB, AFDN, RAPGEF4, ARHGAP26, FA2H, FAM171A1, KCNJ15, MED15, PLXDC1, CSGALNACT1, ITPKB, SH3GL1, TSC1, UGT8, ARHGAP24, PFKFB3, EFNA5, RUNX3, GSS, NT5DC3, SPPL2A, PKHD1, AJAP1, CPA5, CLCNKB, SOCS3, SNRK, FIGN, ROR2, TGFB2, FMNL3, CHN1, EPB41L4B, CUX1, SLCO4A1, HOXB3, TGFBR3, CUBN, ARHGAP10, PER2, SH3BP5, PALD1, COL6A3, KCNIP4, UXS1, DNAJC11, ARHGAP23, TSPAN18, PDE4A, ABHD17C, VIT, AGK, LRRC28, IQCK, VTCN1, BASP1, MFHAS1, PML, CTDSPL, NDUFS2, PLPP4, LLGL2, FAM167A, TTLL5, BUB1B-PAK6, PPM1H, STAC, COL5A1, RHOBTB3, ITGA11, RIPK4, UMODL1, ITGAE, NKD1, PHF21B, SORL1, TOM1L1, SLC12A4, ZNF385C, RIOX2, GMDS, EPHA4, ARPC1A, LRRFIP1, VSIR, ABLIM3, COLGALT2, MYO9B, PTGER3, SYN3, CRISPLD2, ISG20, TPM4, ITPKC, CRYAB, CROCC2, PCCA, NSMCE1, MEAK7, TNC, HAUS7, ENOX1, NR1H2, SNX8, PRPSAP1, PLAAT3, PIP4K2A, SCN2A, CBX1, STX8, CLMN, HOXB7, SLC35D4, CCDC192, PLAUR, DNAH17, NEDD4L, NUDC, NCKAP5, CYRIB, CCDC148, GPAM, PPP1R1C, LNPEP, PAK4, RASGRP2, NUDT4, MYO6, UNC5C, ATP1A1, RASSF2, BTBD19, ASPNAT, BTBD9, LINGO2, CERKL, PLEKHG2, PPM1L, CYP19A1, DNAH8, CMTM8, KLHL6, ADAMTS16, TSPAN12, NHERF2, DOK5, COTL1, NDUFAF2, PADI2, GPR39, EML1, WSB1, ITGB2, ANK2, HOXA10, ZNF552, SYN2, RMDN1, SSH1, RELL1, WLS, ENG, MARVELD2, ZDHHC2, GPATCH2L, ITPRIP, ZEB2, COL4A6, AMFR, MAN1A1, LEPROTL1, IRF8, MYO5C, PXDN, SLC19A3, PTGIS, ADAMTS10, NEURL1B, LYRM9, PACS1, PRAG1, GCFC2, RPS6KA2, CAMKK2, MYO10, CPPED1, STK24, RANBP3L, CPM, SCAP, RGS9, DMD, FAM222A, ZP3, KDM4C, SALL3, TRIM2, NHS, MECOM, AOPEP, GLCE, C1orf21, MRC2, STPG2, TAPT1, WDR91, TTYH3, SUSD1, CYFIP2, KBTBD11, ACTR3C, LPAR1, DIS3L2, JPH2, RASSF5, NRG2, IL6R, BEGAIN, FGF13, IGSF3, SHISA9, TRAF2, MMP24, SLC44A4, COBLL1, ENTPD5, FECH, BSND, LNX1, SYBU, INPP5D, SORCS3, ABI3BP, ATP8B4, ARSG, AKAP13, SCTR, ERCC1, ZBTB24, ADORA1, PDLIM2, PALMD, ADSS1, USF3, LRCH1, DTD1, STK39, KANK1, MTR, EMILIN2, SORBS1, C3, THBS1, STIM1, PATJ, NQO2, FHOD3, CTNNA3, SLC16A7, PYGB, LGR4, NF2, IRF6, SH3BP2, FOXQ1, SLC13A3, CORO1C, TBC1D4, SCN8A, GLRX, STAG2, SYNPO2, GPAT3, FRMD5, TSPAN9, RFX2, LMO7, FAM184A, NT5DC4, GLI2, NOS1AP, BCAR3, TDRD3, CPEB3, ANXA11, RARRES1, RHBDF2, SALL1, KNG1, NDST1, DIAPH2, ZNF521, ATP2C1, SEPTIN9, LANCL3, DPYSL2, CACNA2D3, ANKRD13B, TP53I11, COL15A1, NRXN2, SGPP2, TTLL9, ATF6B, AGO2, ZBTB7C, PPP1R36, TLK1, SLC44A3, GDPD5, TENM3, SGIP1, CLDN16, SHROOM3, PRUNE2, LTBP1, FADS3, FAM124A, ESRRG, RAP1GAP2, SPIRE1, CASR, GRIN2D, SPSB4, GRIA1, GAS7, GFRA2, SCARA5, SNX10, UBE2H, ACSL4, ANO10, METTL8, ATP6V1B1, GRK5, CACNA1D, VAPA, SIPA1, CDKN1A, ARHGEF18, COL4A5, PAK6, ADK, WDFY4, TBC1D24, OSBPL8, SLC8A1, FHAD1, LCORL, DEPTOR, DEFB1, PRR5-ARHGAP8, RIN3, ALDH3B1, NTN4, SLC25A13, GPC5, TAF4B, EFHC1, P4HA2, SOX6, AFF3, BICC1, NPSR1, DACH1, ISOC1, FBLN1, BFSP1, CLIC4, ARHGAP6, TNFRSF8, SQOR, TFAP2A, ADAMTS17, USP36, SPP1, SH3PXD2B, CHST11, CLCN3, ADGRL2, PCDHGC3, DEPDC1B, FREM1, ANK1, TANC1, ARID1B, GNA14, MAST3, BRD10, NME7, TNXB, ENTPD1, C2CD2, LMOD1, ELOVL7, STOML1, MAP2K6, RAB11FIP5, FCHSD2, GBE1, MYT1L, MISP, RGS12, VDR, MTHFD1L, PCDH11X, IFT140, DGKD, FGD5, HIVEP2, PDLIM7, ACOXL, LRRK1, ATXN2, MCF2L2, PDE10A, SMG6, HSD17B12, LRP1, CARHSP1, PPARGC1A, TPST2, FARP1, ITPR1, EXOC4, LETM2, MRPS5, FBLIM1, ACTN1, COL23A1, ANXA3, MAP4K4, FGF1, GCNT2, FHIP1A, MAP1B, SLC28A1, SYNJ2, PCDH1, SPATA13, PAPPA2, RAB11FIP1, SLC7A1, WNT2B, TRPM1, MRPS6, ITGB6, PLPP3, LDAH, WNK1, CADM1, SBNO2, FOXO6, RECQL5, RUSC2, TMEM72, NINJ2, GRAMD1B, NFIX, SMAP2, CDH2, PIP5K1B, COQ8B, SEC14L5, FXYD2, EHD1, EHBP1L1, ADGRB1, VCAN, PSD3, SLC43A1, WNT7B, PLCL1, MACROD1, CACNB4, TMEM164, DCDC2, ZCCHC24, FAT4, ALDH18A1, CBFA2T3, CAMK1D, LRPPRC, CPNE8, PPP1R18, AHNAK2, PLEKHA7, FGD3, TYMP, WIPF1, TAMM41, CALD1, NAALADL2, SIM1, ESRRB, SAMD5, TFCP2L1, HLF, STX18, HOXD10, KLC1, TNFRSF1B, MPPED2, VIM, TAF3, HNF1B, SIAH3, SLC22A11, STAM2, SPPL3, ZHX2, CAPN5, GRK3, FRMD3, RIPK1, KDM6B, STK10, BACE2, STK40, GRB10, ADAMTS9, SLC7A5, KLHL14, SDR42E1, PTP4A3, CIITA, SEPTIN6, PHGDH, CDIN1, PHEX, TRPM7, RB1, CIMAP1B, TOX, DYM, EFCC1, KANK2, FGFR2, TENM1, SLCO2B1, DENND2A, VAV3, GATA3, KSR1, OPHN1, IFI16, SLC9A4, FMNL1, CELSR1, OGDHL, LAMC3, BCL11B, THSD4, ANTXR1, ANKRD44, PLAT, KLF12, DAP, FGD2, COL4A2, PPP1R12B, TTLL11, TMTC2, APP, TGFBI, MOCS1, LIPA, DTX4, PALM2AKAP2, MFSD1, HEG1, CLDN10, ELP3, DDAH1, SERPINA5, AFAP1, IL16, COG5, HRH1, MAST4, TPD52, TRAF3IP2, NFYC, PPARG, NRP2, IRAK2, GFOD1, IL34, SLC22A23, SLC19A1, PTK6, ARHGEF38, SLC7A6, AK4, RRAS, ZFHX2, FABP3, PLCG2, NEXMIF, LRRTM3, PER1, EBF1, GALNT18, TSC22D2, CDYL, TBC1D2B, FHL2, FAM20C, NRK, SAMHD1, OGDH, NAV2, PRDM10, UBASH3B, STEAP1B, EPDR1, TNFAIP2, RFX8, ERRFI1, BFSP2, CHST15, RASA3, CASZ1, TPCN1, KLHL26, SNX29, RAB15, FN1, PECAM1, RAB8B, PCDHGA11, PANK1, PROSER1, TCF4, BEST1, EMX1, DAPK2, CFAP61, SLC7A7, USP25, ZNF385B, DRAM1, SERPINE1, ADAMTS14, STAG1, LYN, PTPRO, NUP93, LOXL1, ARHGAP27, CIZ1, DNER, URB1, GATA6, SHROOM4, LDLRAD4, EFHD1, INPP5J, NDUFS4, SNTB1, EHF, GPR137B, KIAA0930, RGL1, RHOBTB1, PCSK7, GPRIN3, MICAL2, FXYD6-FXYD2, KIAA1549, BCL2L1, EPB41L1, WNT10A, CWC27, SH3RF3, DIAPH3, OCLN, ABR, MLLT3, DAB2, OXR1, SSC5D, FCHO1, TSC22D1, SLC60A1, TNFRSF19, PIK3R5, CAB39, ZNF365, ASXL3, ZNF385D, UBE3D, ZNF704, KLF7, SMIM5, STXBP6, GAB1, LMCD1, ARRB1, AMZ1, CBLB, TIMP2, LAMA4, PTK2B, MAL2, SLC24A4, ADA, BMPR2, TRAM2, DUS2, NFATC2, SARDH, ADAMTS2, NOD1, PAWR, GNG2, DNAJC16, NLRP1, HMCN2, ANPEP, SLC7A8, TRAF1, CFAP221, SSUH2, CYRIA, CPEB4, RBM47, PGCKA1, PKP4, SLC2A12, MAPT, LIMCH1, TMPRSS2, IL1RAP, AHCYL2, ALDH1A3, FHIP2B, CD82, C1QTNF1, MATN2, MAP3K5, SAMD11, CCDC12, MTMR10, SKAP2, STRA6, APBB2, SHISA3, PTPA, ARHGAP8, CD44, ABCC1, SCN3A, B4GALNT3, AKAP12, GABBR1, GPRC5B, PLCH1, ADD3, ESR1, CRTC3, PRKD1, GPHN, PXK, RAMP1, FNDC3B, ESYT2, EPS8, PPCDC, PRLR, USP24, FGD4, KATNIP, C10orf105, ETV7, TMEM217, BAHCC1, ETV6, KRT80, ZCCHC7, NFIA, CDH18, CCNB1IP1, BCR, PGS1, SHROOM2, TMEM213, SSPN, NNMT, KIAA1614, LHFPL6, AIF1L, CA2, EXPH5, NR0B2, IGFBP4, PDZD7, CLCN5, ATP6V0A1, SLC3A1, LMO4, ANKS1A, PARVB, NFKBID, LRBA, PPP1R14C, ANXA6, BARX2, LRP2, IL2RA, DNAJB5, FADS2, ALOX5, HOXA3, NR3C1, ASCC3, PDLIM1, KITLG, CIT, SCARB1, NELL1, HSD11B2, TPD52L1, SLC6A6, ADORA2A, LOXL2, CECR2, RNF10, TRAK1, HIC1, TUBB3, HTR2C, CDH11, ERBB4, SHANK3, LASP1, EVA1A, MEIS2, PAG1, NCOA7, PTPN4, GRB14, KLHL29, MCTP2, BCL9, TSPAN14, PDLIM4, RAP1GAP, CMYA5, SPRING1, MYO5A, SYT1, LBH, ACTA2, IGF1R, PDZD2, TRABD2B, MEIS1, DPYSL3, UBE2N, HNF4A, WNK4, PIK3C2B, RERE, CGN, ABLIM1, ST3GAL1, BIK, MAP3K15, HOXC4, SLC12A7, RAPGEF2, LRMDA, TTC9, MIDN, INPP4B, RFTN1, SPATA9, ST3GAL6, PKIG, ATP6V0E1, ADCY9, RALYL, PLXND1, NINL, TFDP2, CACHD1, RHEX, SMOX, EGLN2, ERG, NEBL, CORO7, SPON2, KIAA1958, TOX3, ATP6V0A4, SLC14A2, FLVCR2, CSNK1D, RERG, BEND5, IFFO2, CCNJL, JAK1, SKAP1, LRP6, GATA2, SPHK1, SPNS2, JUNB, HOXD3, WASHC5, PCSK5, ITGA2, FAM53B, CCN4, USP31, SCIN, CORO2B, RAB31, SCUBE1, MAL, SFRP1, ATP6V1A, PSMG4, PLEKHM1, ARHGEF4, TG, PRKCQ, GLTP, SFXN5, HDDC2, ISG15, ADGRD1, BPI, SLIT3, BOC, GLIS1, TRHDE, PTH1R, EPN3, IL1RAPL2, ATP6V1H, PREPL, CPXM2, CGNL1, MTSS1, GRHL1, BEAN1, CTTNBP2, TSPAN7, AKNA, TK2, JAZF1, PEX5L, ITGB5, ZNF608, DBT, IL1RAPL1, PCBP3, CNOT6L, ABCA5, SETBP1, HMCN1, SLC35B4, POR, COL4A3, TMEM117, SMCO4, ALPK2, B3GNT5, TBL1X, NKAIN4, CLDN11, ATP11A, ANO2, IGF2BP3, EPS15L1, SULF2, UBA5, EMP2, MGAT3, DNASE1, LATS2, LAMA1, CDK19, RNF144A, DISC1, CBY2, RUNX1, DNM1, CYP4B1, ZNF586, DPF3, OSBPL5, SYT13, MITF, KCNJ10, RHCG, PDE2A, HOXC6, RASGEF1A, RNF150, RAB11FIP4, ATF7IP2, ATP10A, PLA2G12A, PTPRE, IL4I1, MYH11, AK3, ACACB, SLC16A3, EVL, PKNOX2, IRAG1, DCHS1, SLC38A11, CRB1, ITGB3, CNNM2, SH3BP4, LGI4, HRG, COL4A1, USH2A, ICA1, LTBP4, SMYD4, KCNJ16, LAMB4, ARHGEF3, CABLES1, TMC8, IQGAP2, GLDC, NEK6, ALDH1L1, FBXL17, NFASC, GRHL2, MMP24OS, PDZK1IP1, NXN, GABRA2, RMI2, YPEL2, TMEM52B, HS6ST2, ESRP1, NID1, FGF9, PTCHD4, CDH23, SPNS3, RARA, WDFY2, RBBP8, SUSD4, SUCLG2, FAM107A, KLHL13, ARNT2, CADPS2, ATP6V1E2, COL16A1, AOX1, MYOM3, HOXA9, ARHGAP22, ABTB2, LFNG, SLC12A3, MTX2, SEL1L3, SIPA1L2, NID2, EVA1C, PLEC, FKBP5, POC1A, FAM234B, PLXNA2, SASH1, CHP1, KCTD1, CNTD1, SPARC, TGM2, ROR1, ADGRB2, IL15RA, ACOT7, RHBDD2, NR6A1, PFKFB2, SLC2A9, DLC1, CLASP1, KIF25, ERBB2

Column: 41467_2022_34255_MOESM11_ESM.xlsx-CNT_PC-Unnamed_0
Caption: Supplementary Data 8
Genes (643): DMGDH, BNIP3L, TBC1D7, WIPF1, IQSEC1, BOC, KAZN, RNF223, MEF2C, CDH23, ACTR3C, PRKAR1B, FOXK1, TNS4, PLA2G4F, ESRP1, FAM171A1, DOC2B, LCP2, CPQ, METRNL, GATA6, DOK7, IL17B, CDH6, LOXL2, CLEC16A, GLS, RECQL5, BUB1B-PAK6, KLF7, MYO1B, GPRC5C, BMPR1B, PDLIM1, LMCD1, LTBP2, LYN, LHFPL2, SFXN5, DNAJB5, VSIR, RASGEF1A, MB21D2, INSR, ELF3, RASSF1, DCLK2, GPRC5A, DGKG, DEFB1, SLC16A5, PAK4, SLC38A1, TNRC6A, NIPAL1, RASGRP1, GSDME, PDE10A, HS6ST1, TBC1D2B, ZNF366, VWA2, KCNC4, RBBP8, TTLL5, LDB2, DSCAML1, NUDC, HOXB3, LDLRAD4, NHSL3, ZNF292, PXDN, UGT8, KLHL29, CFAP46, LHFPL6, IQCK, BCAS3, SLC45A4, PRPSAP1, MYO10, GNA14, LAMA4, TOX3, SLC25A29, ELL, SORBS1, NXN, L1CAM, DAAM2, TBX2, DOCK4, CHURC1-FNTB, GPRC5B, SSH1, MACROD1, GALNT9, SGK1, NECTIN4, TTLL8, GATA3, PDGFRB, GLIS3, NSMCE1, RAB11FIP4, ELF5, SCNN1G, NID1, SPON1, SPIRE1, NRXN2, ACTN4, SLC2A9, ABO, MYH14, SLIT3, BPI, SCCPDH, CENPP, GAB2, DTD1, AIF1L, SLCO2B1, LFNG, RMI2, COG7, KCNT2, PLCG2, HEG1, ATP6V0A1, NFATC2, RXRA, CCDC192, RFX2, CUBN, UTY, PBX1, MTHFD1L, NHLRC4, DOP1B, SPTB, LAPTM4B, PXDC1, SCNN1B, FRK, BACE2, PIK3AP1, SLC7A1, POLR1A, SH3PXD2A, GRB10, COL4A1, ZBTB16, NFASC, ITPRIP, IL6R, CACNA1C, ADGRF1, HOXD10, CREB5, ROR2, COX19, SAMD4A, MICAL2, PGAP3, LPAR1, FXYD6-FXYD2, PEMT, TMTC2, SDC2, ENOX1, TFPI, PGCKA1, CSGALNACT1, PFKP, FYB2, RASAL1, GFRA1, ESRRG, KIF26B, CSDC2, DNAJB6, ZNF521, PTGIS, PDLIM7, LIN7A, WBP1L, TCHP, PTGER3, MAL2, KCNJ1, AKAP12, SLC1A7, RAMP1, AQP2, IFT140, IRAG1, VEPH1, BCR, OVOL1, PIGQ, DLC1, HS3ST3B1, ERG, MYO9B, CIB4, EMX1, LLGL2, CTSH, PTPN3, FLVCR2, EPDR1, RPH3AL, RAB15, KRABD1, RAPGEF1, TMCO4, NPAS2, SYNPO, FGD3, TMEM238L, PDLIM5, ELOVL6, LPP, ITGA11, CMYA5, PTBP3, GRAMD2B, MAL, SPIRE2, DDR2, ABTB2, TLE1, RAP1GAP, EYA4, GSR, MUC20, ANKRD55, COBL, FKBP5, RERGL, COL4A6, NKD1, GNA12, PLXND1, PRKAG2, ADAMTS10, HACD3, COTL1, KCNIP3, GLIS1, KLHL6, NNMT, GPR137B, ARHGEF38, TRPM1, SPON2, RUSC2, PRKAR1A, PTK7, RAB11FIP1, FAM20C, LRP5, DOCK11, NEK6, HERC3, PEX14, ATXN1, HUNK, ADAMTSL4, CLMP, MSI2, PRDM16, FXYD2, GYPC, NELFA, GAS7, EPHA7, TJP3, LYPD6B, KITLG, FAM167A, CNGA1, CASR, PDE2A, AFF3, ACTN1, COL6A3, KRT19, TAF3, PWWP2B, ENPEP, BARX2, PDE3A, ITGA2, LRP8, WNT3A, SH3RF3, SLC16A12, ARHGAP26, MACF1, LRP2, MYOCD, C16orf95, RASSF4, TRIM2, SMIM5, PIEZO1, CLDN4, ATF6B, KCNJ3, KATNIP, PRDM2, FNBP1, HSD11B2, SNRPN, HOXB6, TSPAN5, PTPRG, RNF24, MYH9, TPM1, COL8A1, ZFPM1, MAPKAP1, ANK3, GATA2, RGL1, NRP2, ZEB2, ADAP1, SLC44A1, DUSP10, CRTC1, COL23A1, PIK3C2G, PLXDC2, DCPS, ATP1B1, WWC1, CLCN3, SEC14L1, RBM47, TGFA, ABCC6, DST, BLNK, TNXB, FRMD4A, ALPL, SPARC, TTLL11, TMPRSS2, SLC13A3, SGMS1, LDLRAD3, KIRREL1, IGFBP7, EPS15L1, IQANK1, RAB8B, PCDH1, FLT1, ADAM22, RDH10, CERS6, ITPK1, SYBU, CACNA2D2, TPST1, EBF1, PKDCC, KCNB1, OSBPL10, TNFRSF1B, ARHGAP29, AQP3, SLC38A11, COLEC12, LHX1, LIMA1, BPIFB1, SLC7A7, ABLIM2, PARVB, NINJ2, KCNK1, TTC28, OSBPL3, PDE8B, SLC23A2, B4GALNT3, KSR2, PTPRE, SLC67A1, THBS1, GRHL2, ERBB2, SPINT1, NEDD9, EGLN3, GSTM5, NR3C2, TMTC1, HNF1B, TACC1, NFIA, STAU2, PPL, ELOVL5, INPP5D, CELF2, STK33, HTRA1, IFFO2, KRT8, KANK2, P2RY8, MOCOS, MPPED2, GPAM, LTBP1, ESPN, DPYSL3, ZNF98, EHF, SLC2A1, ITGB3, SEMA4B, PDE1A, TFAP2A, SRGAP3, FCHSD2, STPG4, PPP1R14C, CAPZB, TNC, MYH11, HOXB9, PPP1R16B, GPC1, NRCAM, RIN3, ITGA9, FRAS1, F11R, GATB, MEIS2, EPB41L2, TNFRSF8, ATG7, AQP5, PRR35, ST3GAL6, NDRG1, MECOM, ALDH3B2, KIZ, TMEM217, FAM20A, ST6GAL1, HOXD3, SLC9A4, RFTN1, SLC14A2, NOL4L, COL5A1, P4HA2, EPB41L4B, ANKRD33B, ENG, RALGPS1, PLEKHG2, SULF2, CMKLR1, DPYSL2, GIPR, NCOR2, GLI2, EEIG1, NFATC1, GRK5, SUGCT, ELP3, NOS1AP, HMCN2, CCDC12, CRIM1, CCNJL, EPCAM, PPP1R12B, CASZ1, GCOM1, COL4A2, PDE4D, ADAM12, MYZAP, ZPLD1, ZCCHC24, TOP6BL, HOXB7, BCAR3, ABCC5, NOX4, CLIC5, HDAC4, MBOAT2, PROM2, TGFB2, GABRA2, ATP8B4, CORO1C, SPAAR, FAIM2, SKAP1, PRTG, ZNF675, EPHB2, TMEM45B, ZSCAN1, AMZ1, KRT15, KIAA1755, ANK1, ANTXR1, PAPPA, SMG6, SYT7, MYLK, COL15A1, CKMT2, CAMK2B, CADPS2, ADGRL2, ZNRF1, IGFBP4, VCAN, NHERF1, WNT7B, SPAG17, CLIC4, COBLL1, SKI, EIPR1, FREM2, GLIPR2, LIMCH1, PAX2, CHST11, CALD1, PLCB1, POU2F3, MYO5A, SGIP1, SACK1B, CSTPP1, SIM1, THBS2, GAS6, KLHL26, CDH2, PALM2AKAP2, VAV2, EFNA5, STK10, PPARG, PCDH7, ARHGEF17, NR3C1, SLX4IP, IFT122, CRISPLD2, TNR, ST3GAL1, KCNMA1, SCIN, MATN2, MICAL3, TG, MARCHF10, PAQR5, SEL1L3, PFKFB3, CDH1, KCNK13, ADAMTS2, MLLT3, PAX8, IL16, ELMO1, ECE1, GPM6B, HAUS7, TFCP2L1, CACNA2D3, ACACB, EPAS1, RUNX2, NFIX, TBC1D9, CDH11, STXBP6, SPECC1, SPINK4, COL26A1, MUC1, TPD52L1, SLC52A3, GTF2IRD1, ATP6V0D1, LRP1, AFAP1L2, PCSK7, TOX, NAV1, NEURL1B, PREX1, UST, SH3PXD2B, SH2B3, FHOD3, RBMS3, SLC9A2, IL1RN, TRIB3, TNS1, EYA2, PAK6, VGLL4, PRR5, ZDHHC2, NFX1, PTPN1, CHST15, MSRB3, LPCAT1, MEIS1, SPTBN2, EML6, ABLIM3, SCN2A

Column: 41467_2022_34255_MOESM11_ESM.xlsx-IC-Unnamed_0
Caption: Supplementary Data 8
Genes (1189): NACC2, NID2, NKD1, BAIAP2, TTC39B, CUBN, MAMLD1, EFNA5, DZIP1, FOXP1, UMODL1, EPS15L1, RAD54L2, ELN, USP28, DEAF1, GUCY1A1, NSMCE2, UTY, KNL1, TBC1D4, SLCO2A1, TTLL8, MEGF11, POU3F3, TRPM8, ABLIM3, ADAMTS14, AMOTL1, SH2B3, THBS1, SEMA5B, CLCNKA, HOXB3, FILIP1L, ADAM22, ACTN1, STX18, PACRG, FNBP1L, PADI1, DLL1, PTH1R, BCL9, LIMCH1, SUSD4, VIPR2, NXPH2, PARVB, SIPA1L1, RNF152, SLC5A3, PLAAT4, ARSG, CUL5, IQSEC1, SPTLC2, ST8SIA5, PPP1R16B, CLDN10, RPL37A, PTPRJ, DNMBP, NT5E, PRB2, MYLK, SLC16A7, AKNAD1, TMEM179, IFT43, HIPK2, CNNM4, NPR3, PLEKHA2, SNX24, C1QTNF7, KIF16B, ITGA6, AQP6, PMEPA1, NEDD4L, CDH23, NOX4, VMP1, AOAH, FLT1, NCOR2, UCHL3, MICAL3, SNRPD3, PLAU, FAM13B, RAP1GAP, TMEM181, GAS2, EML6, KLHL29, CFTR, CLEC16A, NOTCH2, KBTBD12, SLC38A11, DPP4, PTK2B, SNX29, FYB2, SEMA4B, DPYSL3, TIMP3, ARFGEF2, CRISPLD2, SH3RF3, NXN, PLEKHO2, USP31, AR, RHEX, CELF2, TRABD2B, DDR1, PDE9A, LEF1, PTER, L3MBTL4, HSPA12A, AFF3, PRDM2, CSRP1, GLTP, TBC1D2, ZNF462, LYRM1, USP2, TESC, ELP3, YWHAE, EVC, RUNX1, STK32B, CHST11, TSPAN18, MYRIP, SERPINA3, GDPD5, EPS8, ZNF551, PLAC1, CA2, STRA6, MEAK7, SLC16A10, VEGFA, ZMPSTE24, DSP, SBSPON, ACSL1, ATG5, FGD5, PDZD2, PLAT, FAM110B, MYO3B, EPHB2, EPB41L3, CREB5, EPCAM, EFNA1, MORC4, RHCG, PAK4, DNTT, DOCK9, LYRM4, COL15A1, TNFRSF19, SH3RF1, LDLRAD4, PTPN14, VAC14, LRP11, CIT, OXR1, SYNPO2, NFATC1, LRP1, RGS8, HLF, B3GALT5, RFX2, BIN1, RASAL1, SLC9A3, CD9, ADCY1, MYO6, NFIX, MSN, JMY, LHFPL2, TTC7A, PHLDB1, MTUS1, CDH13, PLEKHB2, N4BP3, ARL15, CYTIP, EML1, RASA3, TRIO, DMRT2, NTN1, ARHGEF4, TGFB2, SLCO2B1, LIMS1, RFTN1, FAM124A, NT5C2, CR1L, DGKG, CASR, ENTPD4, PLAGL2, SRGAP2, PSD3, JAKMIP1, NFASC, MAP3K13, FAM131C, KREMEN1, PLCL2, UBE2QL1, DNM3, RALGAPA2, CMTM7, FBLN1, THBS2, TGM2, DKK3, CA12, ITIH5, ZNF217, PPFIBP2, PKP2, SLC35F3, SPATS2L, FAN1, PTP4A3, TLN2, PLAUR, LRP2, PLBD1, ATP1B1, TJP1, ASB5, GDF7, PDLIM4, CABLES1, ANXA4, FCGR2A, EIPR1, CCND2, GIT2, ARID3A, CPT1A, SPNS2, KIFC3, ANKRD29, BPIFB1, SLC22A23, DENND1B, EYA3, PAFAH1B2, DAGLB, UMAD1, EMILIN2, SBF2, B4GALNT3, BFAR, SPIRE2, TFCP2L1, EBF1, GABRR2, TMPRSS2, GLI3, CLK3, ZCCHC24, PACS1, CARS1, PIGU, ANKS1A, ARID5B, FHL2, TNS1, MAGI3, SVOPL, FBXW11, CFLAR, MRAS, SYNJ2, RGS3, RPH3AL, CPNE5, RAB11FIP4, MYO10, WDR72, KRT86, FAM13C, SLC26A7, AMFR, COL4A1, NCOA7, IRAK2, RMI2, KLHL3, LIMA1, THEM4, PTPN1, GNAO1, USH1C, MARCHF10, CYP3A7-CYP3A51P, MID1, ABCC5, ATP2B4, TSPAN7, ERI1, VSIR, ABCC4, NDUFC2-KCTD14, GNAQ, SEMA5A, PRR5-ARHGAP8, NEDD9, CDH2, PLLP, TNFRSF8, ETV6, MTHFD1L, PECAM1, PYY, NINJ2, ZNF366, STARD13, CRMP1, CELF5, MACO1, TPM1, PSEN2, PRRC2B, ABL1, ENG, SMOX, POR, FBXO32, POLR1A, THSD7B, IFI16, SCAI, ARPC1B, FRAS1, SARDH, OGDHL, STK10, ARNT2, MYADM, RASAL2, CSDC2, MAPRE2, RPA3, PDGFRB, KDM1A, PXYLP1, TPD52, EMP1, CHLSN, CCDC13, OSBPL2, STAC2, SUGCT, HOXD3, TBX3, PRDM16, MLLT3, SH3KBP1, ACOXL, PRICKLE2, TBC1D2B, KNTC1, CLSTN3, LDLRAD3, IL16, LFNG, SPON1, TMEM101, CRTC1, PDE7B, DGKI, SNTB1, TPRG1, MYL3, MVB12B, ABI3BP, UBTD1, NUAK1, FBN3, RERGL, TPCN1, LMCD1, ZFP64, HSD11B2, GPAT3, CIMAP1B, MAML2, C2orf76, DLL4, CHN2, MYO9B, FKBP5, MOB1B, MLXIP, DUSP5, PLCL1, SMOC1, AXL, ZNF83, LONRF2, SMIM20, ATP6V0D2, ADAMTS3, GLI2, SPIRE1, FAM174B, JARID2, FRMD5, RBM47, SYTL2, MRPS6, IFFO1, TNXB, SAMD5, CDH1, FAM171A1, SLC9A2, ZBTB40, AK4, CORO1C, BDKRB2, PROM1, FRMD4A, RNF169, LRRN4, TESMIN, CYGB, RGS12, FHOD1, CRIP2, CGNL1, IMPA2, ADAMTS10, EPB41L2, SLC38A1, TMEM51, HIVEP3, NOS1, HOXB9, NID1, LOXL1, SETD4, MBOAT1, FGF2, ASB2, ERLN, SLC6A12, ELFN2, RACGAP1, AKAP12, ENPEP, NRP1, GAB1, RBMS3, PXK, SH3D19, TOP6BL, HS1BP3, ARHGEF38, CMSS1, NR3C2, HADHB, HMBOX1, CCDC33, SLC28A1, PALM2AKAP2, PSTPIP1, GPC3, C1QTNF1, ZDHHC3, SLC43A2, CLPB, MB21D2, MICAL2, CPM, ADRA1B, NTF3, PTBP3, CACNA2D2, HIP1, CLEC3B, ARHGAP10, UGT8, EEIG1, ARSJ, JAZF1, PSMG4, ASS1, SLC4A9, KCTD14, TBL1XR1, DEPDC5, INPP5J, SGK1, USP48, HEG1, ATL2, COBLL1, KLHL13, FHL1, FAT1, CARD10, MTSS1, RALGPS2, PLXDC2, BAALC, MYH11, GATA3, WWTR1, HOXB6, CLN8, TMEM116, HOGA1, EHD1, VAPA, FLNA, MARK3, CASZ1, TRIM9, CCBE1, NUCB2, ZNF98, SKAP1, MCAM, IQSEC3, ACTN4, SLC29A2, KL, SPNS3, PDZK1IP1, SGPP2, ATP9A, DAGLA, SGIP1, NFIA, IGFBP7, GMDS, FCHSD2, TGFBR3, GNA12, PTK2, ADGRF1, SLC19A2, LRRK1, ACTA2, EHD2, UST, LTBP1, LAMB4, OSMR, CERS4, DNAJB5, PRKAA2, PEBP4, PLXNC1, ADIPOR2, SEC14L5, TTC33, BEST3, ZNRF3, UBE2E1, RTEL1, ABHD12, GNA11, POU2AF1, RHBG, PPARG, DENND2A, TFEB, SPPL3, PIK3C2B, RIN3, OSBPL3, PLEKHA7, FBXL20, WNT3A, NEK6, NSUN7, FRMD6, SMIM5, SPSB1, GALNT14, CPQ, MAP4K3, PDLIM7, TFAP2A, POC1A, RARA, SEMA4A, SLC39A14, GLYATL1, TMEM178B, CAB39, PKHD1, NFATC2, LRRC69, COL27A1, SPARC, EYA2, AHRR, SYNPO, COL13A1, IQGAP2, FNIP2, ST14, IGFBP5, PARN, SHANK2, MCCC1, VASH1, SAMD4A, CORO2B, ABHD3, PDE1C, IRS1, TRIM2, XRRA1, MAPRE3, CIZ1, DIP2B, DSE, GRB7, DGKH, WSCD1, SLC13A3, HSD11B1, PTGER3, IFITM10, BIN3, STEAP1B, CALCRL, TMPRSS3, MYZAP, BHLHE40, GNAI1, TWIST2, FA2H, CAMK2B, PISD, RAPGEF1, DDAH1, MAOB, TG, RNF130, SLC16A5, ADAMTSL4, STAP1, ADAMTS9, DRAM1, ABLIM2, ARHGAP8, CDH6, TSPAN4, KIF26B, PDE3A, RTN4IP1, VWA5B1, HAUS7, GPD2, LMOD1, NRXN2, SLC22A2, MAN1C1, SLC7A5, NCS1, TBXAS1, SLC2A5, KIRREL1, HSPB8, SLCO3A1, KIAA0040, TANC1, TK2, SFXN5, FRMD3, BICC1, BLMH, GGT1, SMURF1, CAMK2G, PRKN, UAP1, SLC47A1, GRB14, ARMC2, ARHGAP26, MTR, DOK5, FAT4, GIPR, DSG2, AIF1L, STXBP6, TGFBR2, CUX1, XYLT1, EDARADD, STARD8, ARHGAP18, IFT140, IDH2, PALD1, PTPRE, PAPPA, ARMC9, KIF3B, ERAP1, ARHGAP45, MUC20, ERG, LGALS3, RECQL5, MECOM, RAI14, SPATA13, FAM184B, SPARCL1, DOCK11, CLMN, ADAM12, UBL3, PDLIM1, FBLN5, ANKDD1B, SIRPA, STIM1, LATS2, NOS1AP, SYNJ2BP-COX16, MYH14, SCHIP1, FOXN3, GLCCI1, CRYBG3, COL4A2, MBOAT2, GIGYF2, TPM4, DPYSL2, CAMK2D, BPI, DLC1, PKD2L1, HNF4A, ANO1, NSMCE1, SNX19, CASP7, SLC12A9, FOXI1, FAM169A, SPTBN2, CRADD, PHACTR3, KCNIP1, TTC9, RAMP1, GALNT2, SOBP, PPP2R5E, PXDN, LLGL2, MRC2, PLXNA2, ACTR3C, GCNT1, KCNJ16, KIF13B, RHPN2, PLA2G4F, KRT8, PALLD, GCOM1, KIT, ITGB5, MYO1B, FREM1, VAT1L, RAB40B, OR9Q1, BAIAP2L1, PKD2, ITGB2, TNFRSF21, FGF9, INSRR, PRICKLE1, UTRN, SLC1A7, LSP1, MATN2, LRRC61, EXD3, PTPN21, ZHX3, CLIP1, SLC52A3, PMP22, PDLIM2, LOXL2, INSR, DLGAP2, IQCK, SHROOM4, CDRT4, FAM107B, VWF, SETD2, CNTNAP5, ARHGAP23, TBCD, EVI5L, ETS1, GPRC5B, SLC35D4, RUFY3, DAP, ALPL, TMEM213, MCU, MEGF9, CTTNBP2, SETDB2, ATP13A3, PCNX2, CACNA1C, GPHN, PPP3CA, SLC9A5, FGGY, HACD3, EDC3, ELK3, NFE2L2, PYGB, PPP1R18, CLDN4, ARSI, SCAF8, FRMD4B, PRKAG2, NCOA6, SLC2A14, IGFBP4, SGSM1, COL5A1, PNPLA1, RIPOR3, DCUN1D3, CPAMD8, COL8A1, ADAMTS2, TOX3, SLC4A4, ITGA11, SEMA3C, HSPG2, FAM120B, ZBTB20, DPYS, SEL1L3, BCL2, BSND, RASGRP2, HNF1B, SLC37A1, CAPN2, ITPR2, PDIA5, SHROOM3, MSI2, LZTS1, CHSY1, MR1, TULP4, STPG4, MLPH, NRDC, PAX2, CASK, HOXD10, CAVIN1, SH2D4A, TMEM61, SH3TC2, POU2AF3, POU2F3, ELMO1, HECW1, SMCO4, TOX, KCNJ3, FADS2, ERI2, HMCN2, PLPP3, INPP4A, CNKSR3, SLIT2, CCDC146, CALD1, STK24, PWWP2B, PTGER4, ZDHHC11B, IFFO2, CLIC4, MBNL2, DOK7, ABCA4, PPL, TNRC6A, PPCDC, TMEM212, GPC6, NRCAM, GLIPR2, WDR45B, CFDP1, CPPED1, TEX2, SPTBN1, BMERB1, PRLR, NAV1, PPP2R5A, SLIT3, ARHGEF28, RHBDD1, ADTRP, PTPN2, TMEM217, PCBP3, NTRK1, PTCH1, DLG5, TSPAN5, PHACTR1, CTIF, VCAN, HECA, ZNF74, ATP7A, NR1H4, GAS7, SULF2, PREX1, SEMA6A, MAGI1, PRKCD, PRUNE2, EXPH5, SUMF1, SMIM3, BIK, FBXO34, SYNE1, ATP6V1H, CLYBL, TBC1D1, RGS10, SGMS1, SERINC2, ZNF652, TRERF1, RIOX2, RCAN2, RASSF3, PDE5A, FLI1, ATP10A, ST6GAL1, SDCBP2, MGAT3, TMEM117, PLCG2, SIM1, ANPEP, GFOD1, SKI, MEIS2, TSHZ2, MRGPRF, GPD1L, SPSB4, SCCPDH, NHSL3, LGR4, MYEOV, PLXND1, RASSF5, KCNJ5, TMEM80, KIAA1755, SYN3, ZNF236, WLS, ZNF423, TTYH3, GRK5, SLC8A1, NHSL2, BMPR1B, GPR132, RSPH9, SORCS2, MTHFR, SSH1, DTX4, B9D1, THSD7A, BNIP3L, RETREG1, CCNG2, ASAP1, CLIP2, ADGRF5, TGFBI, TNC, BNIP5, TBC1D14, ELF3, ADORA1, VIM, CAPN13, ENTREP1, SMG6, BMP1, SACK1F, AHDC1, ROR1, PDE4B, SORBS3, KCNK5, ZEB2, HTRA1, RUSC2, PLCB1, LCP2, IL6R, TBX2, ADAM19, NLRC5, SLC39A10, ST8SIA6, KCNB1, ATP6V1C2, AGPAT4, INPP5D, COL23A1, ARHGAP22, ERRFI1, L1CAM, COL12A1, NHS, TSC22D3, ADGRA2, TMEM163, TRAM2, LITAF, DHCR24, GATA2, LPIN2, CBFA2T3, ATP6V1E1, CDYL2, CPEB4, MAPKAP1, CHL1, SORBS1, ATP6V0A4, CROCC2, BACE2, TMEM177, MPPED2, EPS8L2, MPP7, MEIOC, VDAC1, DCDC1, TACC2, ATP6V1B1, ATP6V1G3, GALNT17, ANKRD55, XXYLT1, SEMA3F, SH3PXD2B, FBN1, DNAH11, GAD1, TYMP, TFRC, METRNL, C10orf71, AMZ1, TJP3, RALGDS, MEF2C, FYN, NXNL2, ESRRG, AFAP1, SLC7A7, CRIM1, ALPK2, MINDY4, ARHGEF10, LRRC9, ADAMTSL2, CCNI2, CPVL, NEURL1, NPAS2, COTL1, ANTXR1, SACK1B, HPCAL1, EFHD1, KSR2, MYO7B, PPARGC1A, SCIN, DDX59, SREBF2, IL4R, PHYHIP, LDB2, P4HA2, GLDC, PITPNC1, PKNOX2, CA8, HOXB7, MRPL1, LRMDA, FOXO1, RBMS1, SYK, ENOX1, FGD4, CLNK, PLEC, EXOSC7, KALRN, SH3BP5, ACLY, NEBL, GYPC, CLCNKB, GALNT18, PTGIS, EHF, FNDC3B, LPCAT1, BCAR1, AMPD3, TNFRSF1B, GSDME, CCNJL, AHCYL2
